Source: Rummagene, which extracts columns of genes from supplementary tables. Genes are given as human symbols even where the study used another organism, and not in the table's order.

Genes (35): SERPINB1, LRPPRC, BNIP3, PARP1, NOS2, CAPN1, IL1RN, GSDME, DHX9, PRTN3, GLMN, TFAM, IFI16, BECN1, AKT1, GSDMC, IL36G, CASP3, CEBPB, CASP6, PYDC2, IL36B, STING1, NLRC4, ELAVL1, MKI67, GJA1, IRF3, TP63, ORMDL3, VIM, POP1, APIP, TUBB6, TP53
Column: 1749111.f1.docx-0-Gene
Caption: Figure S1: immune infiltration supplements of prognostic genes. Figure S2: immunohistochemistry plots of prognostic genes from the HPA website. Figure S3: the relation between pyroptosis-related genes (PRGs) and immune. Table S1: univariate Cox regression analysis of PRGs in The Cancer Genome Atlas. Table S2: the survival situation in the risk groups in the training and testing cohorts  Click here for additional data file

Paper: PMC9453043
